Source: Rummagene, which extracts columns of genes from supplementary tables. Genes are given as human symbols even where the study used another organism, and not in the table's order.

Genes (603): ABCG4 ABHD8 ACSL6 ADAM11 ADAM22 ADAMTS19 ADAMTSL5 ADCY1 ADCY2 ADCYAP1 ADRA2A ADRB1 AFF2 AGAP2 AIFM3 AJAP1 AKAP11 ALDH1A1 ALPL AMIGO1 ANK2 ANK3 ANKRD33B ANKS1B ANO3 ANO4 ARHGAP20 ARHGAP44 ARHGEF9 ARPP21 ARRB1 ARX ASIC2 ASPNAT ASXL3 ATP1A2 ATP1B1 ATP2B1 ATP2B3 ATP6V1A ATP6V1C1 ATP6V1E1 ATP8A1 ATP8A2 ATP9A ATRNL1 ATXN7L3 B3GALT2 B4GALNT1 B4GALT6 BAAT BASP1 BCL11A BCL7A BEND6 BEX2 BRINP1 BRSK1 BRSK2 BSN C11orf87 C1orf115 C3orf52 CA10 CACNA1B CACNA1E CACNA1I CACNA2D2 CACNA2D3 CACNB2 CACNB3 CACNB4 CACNG8 CADM2 CADM3 CADPS2 CALB1 CALM3 CAMK1D CAMK2B CAMK2G CAMK2N1 CAMK2N2 CAMK4 CAMKK2 CAMKV CAMTA1 CAP2 CASKIN1 CAVIN3 CBFA2T3 CBLN2 CBLN4 CBX7 CCDC3 CCDC68 CCDC85A CCK CCSER1 CD200 CD22 CDC50B CDH8 CDK5R1 CDKL2 CDS1 CDYL2 CELF3 CELF4 CEP170B CHD5 CHML CHN1 CHST1 CIT CLCN4 CLIP3 CLMP CLSTN1 CLSTN2 CMTM4 CNKSR2 CNRIP1 CNTN3 CNTN4 CNTN5 CNTNAP2 CPEB1 CPEB3 CPLX1 CPLX2 CRHBP CRTAC1 CRTC1 CSMD1 CSMD3 CSRNP3 CUX2 CYFIP2 CYP26B1 DDN DGKB DGKE DGKZ DHCR24 DIRAS1 DIRAS2 DISP2 DLGAP1 DLGAP2 DNAJA4 DNAJC6 DNM1 DNM3 DOCK3 DOCK9 DOK6 DPP10 DRD1 DUSP14 DUSP8 DYNC1I1 EFNA5 EHD3 EIF4E3 ELAPOR2 ELAVL2 ELAVL3 ELAVL4 ELOVL4 EMX2 ENC1 ENPP2 ENPP5 EPB41L1 EPB41L4B EPHA5 EPHA6 EPHA7 ERBB4 ERC2 FABP3 FAM13C FAM171A1 FAM174B FAXC FBXL16 FBXL2 FBXW7 FGD6 FGF12 FGF13 FGF9 FLRT2 FLRT3 FOCAD FOXP2 FOXP4 FRMPD4 FSTL4 FUT9 FXYD7 GABARAPL1 GABBR1 GABBR2 GABRA1 GABRA2 GABRA3 GABRA4 GABRA5 GABRB2 GABRB3 GABRG1 GABRG2 GAD2 GDA GFRA1 GFRA2 GHITM GLRB GNAO1 GNB5 GPR158 GPR63 GPR83 GRAMD1B GRIA2 GRIN2A GRM5 GRM7 HCN1 HCN2 HECW2 HHIP HIVEP2 HLA-C HLF HOMER1 HOOK1 HPRT1 HS3ST2 HSPA12A HTR1F HTR2A IDS IGF2 IGIP IL1RAPL1 INA INPP5F IPCEF1 IQSEC1 IQSEC2 ITPKA ITPR1 JAKMIP3 JCAD JPH3 JPH4 KALRN KCNA1 KCNA4 KCNAB1 KCNC1 KCNC2 KCNC3 KCNH7 KCNIP2 KCNIP4 KCNJ3 KCNJ6 KCNK1 KCNMA1 KCNQ2 KCNQ5 KCNS1 KCNS2 KCTD16 KHDRBS2 KIAA0319 KIAA0513 KIAA1549L KIF1A KIF3A KIF5A KIF5C KLC2 KLF5 KLHL3 KSR2 L1CAM LANCL1 LDB2 LEPR LGI1 LHX6 LMO3 LMO4 LMO7 LMTK2 LRFN5 LRRC4 LRRC7 LRRC73 LRRC8B LRRTM1 LRRTM4 LYNX1 MAP1A MAP3K10 MAP3K9 MAP7 MAP7D2 MAPRE3 MBNL2 MCTP1 MDGA2 ME1 MEF2C MFSD6 MGAT3 MGAT5B MICU3 MLIP MLLT11 MPP7 MPPED1 MRAP2 MTMR7 MTURN MTUS2 MYO5A MYRIP MYT1L N4BP3 NALCN NAP1L5 NAPEPLD NBEA NBL1 NCALD NCDN NCEH1 NCOA7 NCS1 NDFIP2 NEBL NEFH NEFM NEGR1 NELL1 NELL2 NETO1 NEURL1 NGEF NHSL3 NKAIN2 NLK NMNAT2 NNAT NOS1 NPTN NPTX1 NR3C2 NRG3 NRGN NRIP3 NRXN1 NRXN3 NSF NTN4 NTRK2 NUAK1 OGN OLFM1 OPALIN OPCML OXR1 PACSIN1 PAIP2B PAK1 PAK3 PANX2 PARM1 PCDH7 PCDH8 PCLO PCSK2 PDE10A PDE2A PDE4A PDP1 PDZD4 PEG3 PEX5L PGAP4 PGBD5 PGR PHACTR2 PHLDB2 PHYHIPL PI4KA PIP5K1B PITPNM3 PKDCC PKNOX2 PLCB1 PLCL1 PLCXD2 PLCXD3 PLEKHA1 PLEKHA6 POU3F1 PPFIA3 PPM1H PPM1L PPP1R3C PPP2R2C PPP3CA PPP3CB PPP3R1 PRDM6 PRDM8 PRELP PREPL PRKACB PRKAR1B PRKAR2B PRKCE PRMT8 PRNP PRRT2 PTPRD PTPRR PTPRT QDPR R3HDM1 RAB11FIP2 RAB11FIP4 RAB15 RAB27B RAB6B RAI2 RALYL RAP1GAP2 RAPGEF4 RAPGEF5 RAPGEFL1 RARB RASGRF2 RASL11B RBFOX1 RBM24 RCAN2 REEP1 RELN REPS2 RERG RGS5 RIMBP2 RIMKLA RIMS2 RIMS3 RORB RPS6KA6 RSPO2 RTN1 RTN2 RTN3 RTN4R SAMD12 SCAI SCAMP5 SCN1A SCN2A SCN2B SCN3B SCN8A SCOC SERTM1 SFRP2 SGCD SGIP1 SGSM1 SGTB SH3BGRL2 SH3GL2 SH3GL3 SH3PXD2A SHANK2 SHANK3 SHC3 SHISA7 SLC12A1 SLC12A5 SLC17A7 SLC1A1 SLC1A2 SLC24A2 SLC25A23 SLC25A27 SLC25A4 SLC30A3 SLC4A10 SLC6A1 SLC6A15 SLC6A17 SLC7A2 SLC8A1 SLC9A6 SLC9B2 SLIT3 SLITRK1 SLITRK4 SLITRK5 SNAP25 SNAP91 SNCA SNCB SNCG SNPH SORBS2 SORCS1 SOWAHA SPATA2 SPHKAP SPOCK1 SPOCK3 SPRYD3 SPTB SPTBN2 SPTBN4 SRRM4 SSX2IP ST6GAL2 ST6GALNAC5 ST8SIA3 STEAP2 STMN4 STOX2 STRBP STX1A STX1B STXBP5 STXBP5L STXBP6 SULT4A1 SUPT3H SV2B SYBU SYN1 SYNGR1 SYNGR3 SYNJ1 SYNPR SYT1 SYT14 SYT2 SYT4 TBR1 TEF TENM2 TENM3 TESPA1 THRB THSD4 TMEM151B TMOD2 TMTC1 TRHDE TRPC3 TSPYL1 TSPYL2 TSPYL4 TUB TULP4 UBE2QL1 UCHL1 UNC13C UNC5A UNC5C UNC5D UNC79 UNC80 VAMP1 VAMP2 VSNL1 VSTM2L WASF1 WASF3 WNT16 WSCD2 XK YPEL2 YWHAG YWHAH ZC3H12B ZDHHC22 ZFR2 ZNF25 ZNF365 ZNF385B ZNF536
Column: 41598_2024_78337_MOESM5_ESM.csv--Unnamed_1

Genes (423): ABCA1 ABCA13 ACTL6A ADAM12 ADAM9 ADAMTS6 ADAMTS9 ADM AHR AKAP13 ALOX15B ANKRD10 ANPEP ANXA2R APLN APLNR APOBR APOL6 AQP9 ARC AREG ARHGAP18 ARHGEF40 ARHGEF6 ARPC1B ARRDC3 ARSD ATF3 AURKA B3GNT5 BAZ1A BCAN BCL2L11 BIN2 BLM BMP1 BRCA1 BTG1 BTG3 C1QTNF1 C1orf226 C2orf66 CA12 CALCRL CAV1 CBX2 CCDC15 CCR5 CD276 CD28 CD300C CD44 CD80 CD84 CD86 CD93 CDCA7L CDCP1 CDK2 CDK6 CDKN2A CHD7 CHIC2 CHIT1 CHST14 CHST9 CIITA CLEC17A CLEC2D CLIC4 CMTM3 CNGA3 CNN2 CNPY4 COL1A2 COL3A1 COL4A1 COL4A6 COL5A1 COL6A1 COL6A3 CREB5 CRISPLD1 CSRNP1 CSTA CXCL11 CXCL5 CXCR4 CYBB CYTH4 DCBLD2 DDIT4 DDR1 DENND2A DIAPH3 DISC1 DLL3 DPYSL3 DUSP1 DUSP4 E2F2 E2F7 EDA2R EGFR EGR1 EGR2 EIF4EBP1 ELK3 ELN EML4 EMP1 EN2 ENPP1 ENTPD1 EREG ETS1 ETV1 EYA4 EZH2 F13A1 F2RL2 FBN2 FCGR2A FGFBP2 FHL3 FJX1 FLNC FLVCR2 FN1 FNDC3B FOS FOXM1 FREM2 FRRS1 FXYD5 FZD7 G0S2 GALNT10 GEM GEN1 GFAP GFI1 GIMAP2 GINS3 GINS4 GLDC GNB4 GPNMB GPSM3 GPX7 GPX8 GRHL3 HAL HAP1 HAS2 HBEGF HIF1A HILPDA HIP1 HJURP HK2 HLA-DOA HLA-DPA1 HLA-DQA2 HMG20B HMGA2 HMMR HMOX1 HNF4G HOXA1 HOXA10 HOXA3 HOXA5 HOXA7 HOXB2 HOXB3 HOXB4 HOXC4 HPGDS HPSE HS3ST3A1 HS3ST3B1 HSPG2 ID3 IDH1 IFI44L IGF2BP2 IGFBP1 IGFBP2 IGFBP3 IGFBP5 IKBIP IKZF1 IL1A IL1RAP IL1RN IL21R IL7 IQGAP2 IQGAP3 IRF1 IRX5 ISL2 ITGA2 ITGA3 ITGA4 ITGA5 ITGB3 IVNS1ABP JAG1 JUN JUNB KANK2 KCNQ1 KIF11 KIF20A KIF23 KRT8 LAMC1 LAMC2 LAPTM5 LCP1 LDLRAD3 LEFTY2 LHX9 LIF LIMA1 LIMD1 LIMS1 LIPG LMO2 LOX LOXL2 LOXL3 LPL LY75 LYPD1 MACC1 MAFF MAGT1 MAK MAML2 MAP3K1 MAP3K7CL MAP7D3 MASP1 MATN2 MCL1 MCM2 MEIS1 MELK MEX3A MEX3C MFAP4 MFNG MMP14 MMP19 MMRN1 MRC2 MS4A4A MSN MTHFD2 MYB MYBL1 MYL12A NABP1 NAMPT NCMAP NEDD4 NEK2 NFAM1 NFATC2 NFKBIZ NGFR NID1 NKX2-5 NMB NOTCH1 NPNT NR4A3 NR5A2 NRP2 NTN1 NUSAP1 OAS2 OAS3 OR51E1 OSMR P3H2 PARP14 PAXBP1 PCDHGA8 PCDHGB2 PCDHGB7 PDGFRA PDLIM3 PELI1 PHF19 PHLDA1 PIGR PIM1 PITX1 PLEKHH2 PLK3 PLP2 PLSCR1 PLVAP PODNL1 PPP1R18 PRDM1 PRKD3 PRRG4 PRTG PTBP1 PTGER4 PTGFRN PTGS1 PTGS2 PTN PTPN7 PTPRC PTPRZ1 PTTG1IP PTX3 PXDN RAB13 RAB27A RAD51AP1 RBM38 RBM47 RFWD3 RGS18 RGS2 RP2 RRM2 RUMY2 RUNX1 RUNX3 S1PR2 SAMD9 SBNO2 SDC1 SEC61A1 SECTM1 SEMA5A SERPINA1 SERPINH1 SFRP4 SH2D2A SH3PXD2B SHC1 SHCBP1 SHOX2 SIM2 SLA SLC12A4 SLC2A5 SLC34A2 SNAI2 SOCS2 SOCS3 SOD2 SOX11 SOX4 SPARC SPN SPRY1 SPRY4 STAC STC2 STK17A SURF4 SYNE2 SYT6 TANC1 TC2N TCF12 TCF7 TES TFAP2A TFCP2L1 TFPI TGFBI TGIF1 THBD THBS1 TMEM71 TMX1 TNC TNFAIP3 TNFRSF12A TNFRSF1B TNFSF14 TP53 TP53INP1 TP73 TRAF4 TRIB1 TRIB2 TRIM5 TRIM6 TSKU TTK VASP VAV3 VCAN VDR VEGFA VIM VOPP1 WEE1 WIPF1 WNT5A WWTR1 YBX1 YBX3 ZC3HAV1 ZFP36 ZFP36L2 ZNF217 ZNF345 ZNF431 ZNF90
Column: 41598_2024_78337_MOESM6_ESM.csv--Unnamed_1

Paper: PMC11555236
